Paper: PMC5688663 (part 8 of 8)
Source: Rummagene, which extracts columns of genes from supplementary tables. Genes are given as human symbols even where the study used another organism, and not in the table's order.

Column: 13059_2017_1349_MOESM3_ESM.xlsx-xCell_signatures_txt-Unnamed_188
Caption: and innate immunity cells, hematopoietic progenitors, epithelial cells, and extracellular matrix cells (Additional file **3**)  The 489 cell type gene signatures. (XLSX 417 kb)
Genes (8): MAP9, MRPL11, MYL6B, POPDC3, PRRC1, TRPM8, ZKSCAN3, ZNF358

Column: 13059_2017_1349_MOESM3_ESM.xlsx-xCell_signatures_txt-Unnamed_189
Caption: and innate immunity cells, hematopoietic progenitors, epithelial cells, and extracellular matrix cells (Additional file **3**)  The 489 cell type gene signatures. (XLSX 417 kb)
Genes (7): ACD, CEP76, ECHDC3, MYL6B, RAB17, SLCO5A1, ZNF358

Column: 13059_2017_1349_MOESM3_ESM.xlsx-xCell_signatures_txt-Unnamed_190
Caption: and innate immunity cells, hematopoietic progenitors, epithelial cells, and extracellular matrix cells (Additional file **3**)  The 489 cell type gene signatures. (XLSX 417 kb)
Genes (8): GNPTAB, GPR63, MRPL44, SIX5, SLC5A12, SPACA1, UGT2A3, YTHDF3

Column: 13059_2017_1349_MOESM3_ESM.xlsx-xCell_signatures_txt-Unnamed_191
Caption: and innate immunity cells, hematopoietic progenitors, epithelial cells, and extracellular matrix cells (Additional file **3**)  The 489 cell type gene signatures. (XLSX 417 kb)
Genes (7): AGMAT, APOL6, CCDC70, DPY19L4, MRPS34, NPHP4, STMN4

Column: 13059_2017_1349_MOESM3_ESM.xlsx-xCell_signatures_txt-Unnamed_192
Caption: and innate immunity cells, hematopoietic progenitors, epithelial cells, and extracellular matrix cells (Additional file **3**)  The 489 cell type gene signatures. (XLSX 417 kb)
Genes (7): BRIP1, C6orf120, DDX50, HOPX, INHBE, PPIL6, TMPRSS5

Column: 13059_2017_1349_MOESM3_ESM.xlsx-xCell_signatures_txt-Unnamed_193
Caption: and innate immunity cells, hematopoietic progenitors, epithelial cells, and extracellular matrix cells (Additional file **3**)  The 489 cell type gene signatures. (XLSX 417 kb)
Genes (7): APOLD1, DPY19L4, GTF2H5, MYLK3, RUNDC3B, SPAG16, TRIM9

Column: 13059_2017_1349_MOESM3_ESM.xlsx-xCell_signatures_txt-Unnamed_194
Caption: and innate immunity cells, hematopoietic progenitors, epithelial cells, and extracellular matrix cells (Additional file **3**)  The 489 cell type gene signatures. (XLSX 417 kb)
Genes (5): ARHGAP24, ATXN3L, CBLL1, CTRB2, IQCK
